Paper: PMC12219411
Gene lists read by software from the paper's tables and supplementary files (Rummagene). Names were converted to human gene symbols, whatever the organism studied; row order is not kept.

Column: 41598_2025_Article_5054.nxml-Table_1-Gene
Genes (19): SERPINA3 GABRA5 DDN GJB6 GABRA1 DMRT1 CCK ELP4 NEFL MMP9 SERPINH1 COL3A1 IGFBP2 LTF CHI3L2 CACNG3 LBH SV2B SLC60A1

Column: 41598_2025_Article_5054.nxml-Table_2-Name
Genes (10): IL6 GABRA1 NEFL ATP2B2 SNCB GRIN2A CAMK2A SYN1 CALM1 FOXM1
